Source: Rummagene, which extracts columns of genes from supplementary tables. Genes are given as human symbols even where the study used another organism, and not in the table's order.

Genes (5): CDKN2A MGMT RASSF1 RUNX3 TIMP3
Column: pone.0059089.s001.xlsx-Sheet1-Unnamed_0
Caption: **Table S1**  Primers and probes sequences and annealing temperatures used for QMSP.(XLSX)  Click here for additional data file

Paper: PMC3601097
